Paper: PMC11251365 (part 4 of 8)
Source: Rummagene, which extracts columns of genes from supplementary tables. Genes are given as human symbols even where the study used another organism, and not in the table's order.

Column: 12864_2024_10573_MOESM1_ESM.xlsx-b_GEN_IDs-TES_Plum1
Genes (67): ABLIM3 ADAMTS2 ALDH18A1 APBB3 BEAN1 BRF2 C1QTNF2 CAMLG CD84 CDC23 CPEB4 DOCK2 DOK3 EFNA4 EPB41L5 FAXDC2 FNIP1 FOXI1 GABRA6 GABRB2 GDF9 GFRA3 GNPDA1 GNPNAT1 GRIA1 HARS1 HDGF HMMR HSPA4 IKZF5 IL12B IL17REL JADE2 JAKMIP2 KIAA1191 KIF3A NAA20 NME5 NUDCD2 P2RX3 PAX6 POU4F3 PTTG1 PWWP2A RAPGEF6 RARS1 RASGEF1C RBM27 RUFY1 SGCD SH3PXD2B SH3RF2 SH3TC2 SLC22A4 SLC45A4 SLC4A9 SOWAHA SRA1 STARD10 TAF1A TENM2 TRPC7 TTC1 TXNDC15 UBTD2 WWC1 ZNF831

Column: 12864_2024_10573_MOESM1_ESM.xlsx-c_HUB_Genes-TES_Saddlebrown
Genes (17): ABCC2 ADRB1 ANXA11 AP3M1 ATRNL1 BMS1 CALHM2 DLG5 LRIT2 OGDHL OPN4 PAPSS2 PPIF RPS24 SFR1 SORBS1 WDFY4

Column: 12864_2024_10573_MOESM1_ESM.xlsx-c_HUB_Genes-TES_Paleturquoise
Genes (17): ACRBP AGPS AIMP2 BLMH CDKAL1 COPS5 GPS1 IER5L IFT140 MAB21L3 MTX3 NDUFS4 PDCD6 PPRC1 TCAIM TSPAN13 WDR82

Column: 12864_2024_10573_MOESM1_ESM.xlsx-c_HUB_Genes-TES_Orangered3
Genes (8): APOLD1 ATF3 CCN1 CCN2 DUSP1 EGR4 NR4A1 OTUD1

Column: 12864_2024_10573_MOESM1_ESM.xlsx-c_HUB_Genes-TES_Cyan
Genes (24): ADARB2 ANLN AOAH ATXN1 CPNE4 DGKB DYNC2I1 EEF1E1 EPB41L4B GMNN KAT2B KCNH8 KRIT1 MALSU1 MIOS MRPL3 MRPL32 NEK11 NPHP3 PAK1IP1 RGS20 SGO1 TMEFF1 YAE1

Column: 12864_2024_10573_MOESM1_ESM.xlsx-c_HUB_Genes-TES_Lightgreen
Genes (28): ABCC9 ANKRD26 AVPR1A BICD1 CBLL1 CFAP54 CHPT1 CRADD CREB3L2 CTTNBP2 ERGIC2 FAABTP GALR3 IL26 IQUB KRAS ORC5 PHYH POC1B RECQL RRP7A SGSM3 SSBP1 SYCE3 TAFA5 TBK1 TRMU VEZT

Column: 12864_2024_10573_MOESM2_ESM.xlsx-b_Gene_IDs-PAL_Floralwhite
Genes (72): ADD3 ADGRA1 ALOX5 ANKRD2 ANKRD22 ANXA7 ARHGAP19 AVPI1 BMS1 BORCS7 CALHM2 CFAP43 CHAF1B COMTD1 DCLRE1A EPHX2 EXOSC3 FAM204A FGF8 FGFBP3 GDF2 GNA11 GOLGA7B GPRIN2 HMCN2 HPS6 HPSE2 HSPA12A INA KAZALD1 KERA KIF11 KNDC1 LDB3 LRMDA MARCHF8 METTL21C MRPL43 OC90 OGDHL OPN4 PIK3AP1 PLAC9 PLAU POLL POLR3GL PPIF PPP1R3C PRXL2A PTCD3 PYROXD2 RAB11FIP2 RBP3 RGR RRP12 SAMD8 SFR1 SFRP5 SFXN2 SHISA9 SHLD2 SLC68A1 SMIM7 SORCS1 TMEM254 TNFRSF17 TRUB1 TWNK UBE2D1 WDFY4 ZCCHC24 ZNF488

Column: 12864_2024_10573_MOESM2_ESM.xlsx-b_Gene_IDs-PAL_Saddlebrown
Genes (128): ABTB2 ACTR6 AFAP1L1 AHSG AIF1L AMIGO3 ANLN APELA APOH ARHGEF28 ARHGEF4 ASIC4 ATP1B1 BARHL2 BARX2 BCAS1 BEND7 CARNS1 CD151 CDH19 CENPF CENPV CEPT1 CHST3 CLDN11 CNKSR3 CNP CPSF4L CRYAB CTNNA3 CTTNBP2NL DAAM2 DUS2 EGFLAM ELOVL1 EMB ENPP2 ENPP6 ERMN EXOG FA2H FGFR2 FOXB1 FYCO1 GAB1 GCLC GLIPR2 GNG10 GPR62 HAPLN2 HEATR5A HMOX1 IHH IL12RB1 INHBB KIAA0040 KIAA1210 KLHL38 LCAT LGR5 LHFPL3 LPAR1 LRP2 LSM10 LTBP1 LYPD6 LYPD6B MAS1 MBP MFSD8 MTUS1 MYRF NDRG1 NEB NFATC2 NIBAN1 NINJ2 NKX6-2 NOCT NRROS NT5C3A NTRK3 NXN OTUD7B PACS2 PIK3CB PIRT PISD PLP1 PPP1R16B PRAG1 PROCA1 PTPN3 RAP1A RASGRP3 REEP3 RGMA RHBDF1 RPRML S100B SCN4B SCRG1 SCRT2 SEPTIN8 SHPK SIRT7 SLC16A1 SLC46A3 SLC6A9 SOX10 SPECC1 SRCIN1 SYT2 TFEC TJP2 TLCD2 TMEM125 TMEM52 TMEM63A TRPM2 TSPAN2 UGP2 UGT8 USP6NL VAMP8 ZBTB44 ZNF365 ZNF469

Column: 12864_2024_10573_MOESM2_ESM.xlsx-b_Gene_IDs-PAL_Blue
Genes (1341): AACS ABCB10 ABI1 ABRA ABTB3 ACAD10 ACADM ACAP3 ACCS ACE ACER2 ACP1 ACTA2 ACTN2 ACVR2A ACVR2B ADAD1 ADAM9 ADAMTS1 ADAMTS10 ADAMTS14 ADAMTSL3 ADAMTSL5 ADARB2 ADAT1 ADCY5 ADCY8 ADGRL2 ADRA1B ADRA2A ADTRP AFG2A AGBL1 AGPAT2 AGTR1 AHRR AIDA AIFM3 AIG1 AJAP1 AK5 AKAP10 AKIRIN2 ALDOB ALG11 ALG8 ALKBH5 AMIGO2 AMOTL1 AMZ1 ANAPC10 ANGPT1 ANGPTL3 ANK1 ANKDD1A ANKEF1 ANKK1 ANO1 ANOS1 ANTXR1 ANXA11 AOX1 AP1M2 APLN APLP2 APMAP APOB APPL2 AQP1 AQP11 AQP3 AQP5 ARAP3 ARHGAP15 ARHGAP22 ARHGAP26 ARHGAP36 ARHGDIB ARHGEF16 ARID3A ARL4C ARL9 ARMC10 ARMC3 ARMC8 ARMH4 ARR3 ARSB ASB1 ASB2 ASIP ASPH ASTN1 ASXL3 ATL2 ATOSB ATP10A ATP11B ATP13A1 ATP2B4 ATP4B ATP5MJ B3GALT2 B3GLCT B4GALT4 BACE1 BAIAP2 BARD1 BARHL1 BCAS2 BCL11A BDH1 BDH2 BDNF BEND6 BFSP1 BHLHE41 BIN3 BMP6 BMPER BNC1 BRINP2 BROX BST1 BTK C1QL1 C1QL3 C2CD4C CA4 CA8 CABLES1 CABP7 CACNA1H CACNA1I CACNA2D2 CACNA2D3 CACNG4 CACNG5 CADM1 CALB1 CALD1 CALM2 CALN1 CAMK1G CAMK2D CAMK2G CAPN14 CAPN5 CARHSP1 CAV2 CAVIN4 CBFA2T2 CBFA2T3 CBLN1 CCDC125 CCDC30 CCDC50 CCDC91 CCNE1 CD164 CD59 CD86 CD96 CDC42EP3 CDCA7 CDH10 CDH11 CDH12 CDH17 CDH2 CDH20 CDH9 CDHR1 CDK8 CDKL2 CDS2 CDT1 CEBPG CELF6 CELSR1 CEP131 CEP76 CERKL CETP CFAP251 CFAP58 CFL2 CFTR CHAT CHEK1 CHGB CHRM4 CHRNA10 CHRNA4 CHRNA5 CHRNA6 CHRNG CHST10 CHST2 CHST7 CHSY3 CITED2 CKAP4 CKB CLDN20 CLIC5 CLIP1 CLMP CLRN2 CMC4 CMKLR1 CMYA5 CNN1 CNOT7 CNTFR CNTN5 CNTN6 COCH COL17A1 COL23A1 COL25A1 COL26A1 COL2A1 COL5A1 COL5A2 COL6A3 CORT CPB1 CPEB1 CPEB2 CPNE2 CPNE9 CPPED1 CPT2 CRACR2B CREB5 CRIM1 CRISPLD1 CRMP1 CRY1 CRYBB1 CSNK1A1 CSNK1E CSNK1G1 CSRP3 CST7 CSTF3 CTBP2 CTCFL CTNNA2 CTPS1 CTSL CUTA CUX1 CUZD1 CX3CL1 CXADR CXXC4 CXXC5 CYRIB CYSLTR2 CYSRT1 CYTH4 DACH1 DACT1 DAPK2 DAPL1 DBX1 DCBLD1 DEPDC1B DES DESI2 DEXI DGKZ DHCR7 DHDH DHRSX DIO3 DIPK2A DIRAS2 DISP1 DISP2 DLG3 DLGAP5 DLK1 DLX6 DMRT2 DMRT3 DNA2 DNAAF10 DNAI2 DNAJB5 DNER DNMBP DOC2B DOCK10 DOCK2 DOK4 DOK5 DOK7 DPP6 DPYD DPYSL3 DRD2 DRD3 DRD4 DRD5 DTWD1 DUSP1 DUSP16 DUSP4 DYDC1 DYNC1I1 DYNLT2 DYNLT3 DYRK4 E2F2 E2F4 EBF1 ECEL1 ECHDC1 ECM1 EDARADD EDC4 EDIL3 EDN1 EDN3 EFCAB14 EFL1 EFNA5 EFNB1 EIF2B5 EIF6 ELFN1 ELL ELP2 EME1 EMILIN2 EMP2 EMX2 EN2 EPHA10 EPHA8 EPHB3 EPHB6 EPS8L3 ERCC1 ERCC6L ERG ERGIC2 ERO1A ESPNL ESRRB ESRRG ESS2 ETV1 EXT1 EYA1 EZH1 F2RL2 FAH FAHD1 FAIM2 FAM110C FAM135B FAM151B FAM234A FAM53A FAM78B FAM81A FAN1 FASTKD5 FBXO16 FBXO2 FBXO21 FBXW7 FDFT1 FEZF1 FGD6 FGF10 FGF13 FGF16 FGF18 FGF5 FIBIN FIGN FILIP1L FLRT2 FLRT3 FLVCR1 FN3K FNDC4 FNDC5 FOSL2 FOXF2 FPGT FRMD4B FRMD6 FSBP FST FSTL3 FSTL4 FTSJ3 FZD10 FZD4 FZD5 G0S2 G3BP1 G6PC2 GABARAPL1 GABPB1 GABRA1 GABRD GABRG2 GAD1 GAD2 GADD45G GALNT1 GALNT11 GALNT14 GALNT2 GAP43 GAS2 GASK1B GATA2 GCAT GCGR GDF10 GDF9 GDNF GDPD4 GEMIN5 GFPT1 GFRA1 GGT5 GJA5 GJB1 GJC1 GJC2 GJD4 GK5 GLDC GLOD4 GLP2R GLRA3 GMPR GNG2 GP1BB GPALPP1 GPC3 GPCPD1 GPD1 GPER1 GPNMB GPR156 GPR161 GPR180 GPR20 GPR22 GPR27 GPR3 GPR6 GPR78 GPRIN1 GPSM1 GPSM2 GREM1 GRIA3 GRIK1 GRIN3A GRIN3B GRM7 GRM8 GSG1 GSX2 GTF2IRD1 GUCD1 GYG1 GYS2 HACD1 HAPLN1 HAS2 HASPIN HCN1 HEPHL1 HNF4A HNRNPDL HNRNPH3 HOXB7 HOXB8 HPCAL4 HPDL HPRT1 HRH1 HRH2 HRH3 HS3ST1 HS3ST2 HS3ST4 HS3ST5 HS6ST1 HS6ST2 HSD17B7 HSDL2 HTR1A HTR1D HTR1F HTR2A HTRA1 HVCN1 HYOU1 IAPP IARS1 IFITM10 IFT88 IGF2 IGFBP4 IGFBP5 IGSF11 IHO1 IKBIP IL13RA2 IL15RA IL17D IL17RA IL1R2 IL1RAP IL1RAPL1 IL2RB IMPA2 ING5 INHBA INKA2 INPP4B INPP5D INPP5E INSM1 INSR INSRR INSYN2A IPCEF1 IPO9 IRAG2 IRF2BPL IRS1 IRS2 IRX6 ISL1 ISX ITGA1 ITGB3 ITGB4 ITPKB ITPR3 JADE1 JPH2 JPT1 KATNAL2 KCNA10 KCNA2 KCNA5 KCNF1 KCNH5 KCNH7 KCNH8 KCNIP3 KCNIP4 KCNJ15 KCNJ2 KCNJ5 KCNJ6 KCNK2 KCNMB2 KCNMB4 KCNN3 KCNQ4 KCNT1 KCNT2 KCNV1 KCTD2 KCTD20 KCTD4 KCTD6 KCTD9 KDF1 KDM4C KDSR KEL KHDRBS3 KIAA1671 KIF5B KLF10 KLF15 KLF5 KLF6 KLHDC7A KLHDC8A KLHL1 KLHL14 KLHL15 KLHL22 KLHL27 KLHL30 KLHL32 KRT222 KSR1 L3HYPDH LACC1 LAMB2 LAMB4 LARGE1 LARS2 LBHD2 LCMT1 LDLRAD3 LGALS8 LGI2 LGR6 LHX2 LHX5 LHX8 LHX9 LIMD1 LINGO1 LINGO3 LIPG LIX1L LLGL2 LMO4 LPAR4 LPGAT1 LRP5 LRRC1 LRRC2 LRRC40 LRRC47 LRRC49 LRRC4C LRRC59 LRRN4 LRRTM4 LRSAM1 LSAMP LSG1 LY75 LYPD1 MAD2L1 MAEA MAFG MAFK MAGT1 MALRD1 MAML3 MAN2A1 MAN2B2 MAN2C1 MAP3K15 MAP3K20 MAP3K5 MAP6 MAPK11 MAPK15 MAPKAPK2 MARCO MASP1 MATK MATN4 MB21D2 MCTP2 MCU MCUB MED30 MEGF11 MEGF6 MEI4 MEIOB MEIS1 MELK METTL14 MEX3A MFN1 MGAT4C MGLL MID1 MIER2 MKNK1 MLANA MLLT11 MMACHC MMD MMD2 MME MMP11 MMP23B MMP28 MMP9 MMRN2 MPP7 MPPED1 MPPED2 MPZ MRPL15 MRPL45 MRPL53 MSANTD1 MSANTD4 MSI2 MSMO1 MSRB1 MSRB3 MSTN MTERF2 MTFR1 MTHFD1 MTMR11 MTNR1A MXD4 MYBPH MYCN MYF6 MYH11 MYL10 MYL2 MYO10 MYO15A MYO1A MYO3A MYO5B MYOCD MYOM2 MYZAP NAA30 NABP1 NADSYN1 NAF1 NAPEPLD NAXD NCBP3 NCKAP5 NCOR2 NDE1 NDEL1 NDFIP2 NDNF NDST1 NDST4 NEIL2 NEO1 NEU2 NEURL1 NEUROD6 NEXN NFATC1 NFIB NFKB2 NFKBIZ NHSL1 NHSL2 NIM1K NIPAL1 NKAIN3 NKX2-1 NKX6-1 NKX6-3 NMB NMBR NMRK2 NMU NOL4L NOS1AP NOTCH1 NOXA1 NOXO1 NPFFR1 NPNT NPPC NPR2 NPTX1 NPTX2 NPTXR NPY4R2 NR0B1 NR1D2 NR2E1 NR4A2 NR4A3 NR6A1 NRXN3 NSL1 NSUN4 NT5C1A NTNG1 NTPCR NTSR1 NUB1 NUDT13 NUDT3 NUP188 NUP35 NUP43 NUP54 NUP93 NXNL2 NXPH4 OBSL1 ODAD2 ODAD4 OGFR OLFM3 OMA1 ONECUT1 OPHN1 OPRD1 OPRL1 OPRM1 OPTN OSBPL10 OSBPL1A OSBPL9 OSTN OTOG OTOP1 OTOR OTP OTULINL OXSR1 P4HA1 P4HA2 PACRG PAFAH1B2 PAK5 PAM PANX2 PAPPA PAPSS1 PAPSS2 PARD3B PARPBP PARVG PASK PATJ PAX2 PAX3 PCCB PCDH1 PCDH10 PCDH20 PCGF6 PCMTD1 PCP4 PCTP PCYT1A PDCD4 PDCL PDE10A PDE2A PDE3B PDE7B PDGFA PDGFB PDIA5 PDYN PDZRN3 PECAM1 PELI1 PENK PERM1 PEX5L PFKFB2 PGAP6 PGPEP1 PGPEP1L PHF13 PHYHIPL PIEZO2 PIGB PIGQ PIGR PIM3 PIP4K2A PIP4P2 PITPNA PLCB2 PLCD4 PLCG1 PLCG2 PLCH2 PLD1 PLEKHB2 PLEKHD1 PLEKHO2 PLEKHS1 PLK3 PLPP2 PLSCR5 PLXDC1 PLXND1 PMAIP1 PMEPA1 PMM2 PMPCB PNKP PNRC2 PODN PODXL PODXL2 POLD3 POMGNT1 POPDC1 POU3F2 PPARG PPARGC1A PPEF1 PPM1J PPP1CC PPP1R27 PRDM13 PRG4 PRICKLE1 PRICKLE2 PRIMA1 PRKAA2 PRKAG2 PRKCD PRLHR PRMT9 PROK2 PRPH PRPS1 PRPS2 PRSS12 PRUNE2 PSD PSD2 PSMD5 PTER PTGR3 PTGS1 PTP4A3 PTPN1 PTPRA PTPRD PTPRE PTPRF PTPRN PTPRR PTPRS PTPRU PTPRZ1 PWWP3A RAB20 RAB3IP RAB6A RAB9B RAD21L1 RAD54L RALY RALYL RANBP3L RAP1GAP2 RAP1GDS1 RASAL1 RASGRP1 RASL10B RASL11A RASL11B RASSF10 RASSF6 RBM19 RBM20 RBM38 RBP4 RBPJL RCAN1 RCAN3 RCC1L RD3L RDH8 RELT RETSAT RFC2 RFTN1 RGL1 RGS10 RGS11 RGS12 RGS16 RGS4 RGS5 RGS6 RGS9 RHOBTB1 RHOC RHOT1 RHOV RIOK2 RIPK4 RIT1 RIT2 RND3 RNF11 RNF13 RNF144B RNF146 RNF157 RNF20 RNF207 RNF223 ROBO1 ROR1 RORA RORB ROS1 RPA2 RPH3A RPRD1B RRAD RS1 RSPO3 RSU1 RTCA RTN4RL1 S1PR3 SACK1A SAMD11 SAMD13 SAMHD1 SAP30L SATB1 SATB2 SCD5 SCG2 SCMH1 SCNN1G SCYL3 SDC1 SDCCAG8 SDF2L1 SDHA SEC22A SEC24D SELENOF SEMA3D SEMA5A SENP2 SEPTIN5 SEPTIN6 SERPINB12 SERPINB5 SERPINE3 SERTM2 SFTPC SGCE SGK3 SH2D1B SH3BGR SH3BP1 SH3GLB2 SH3RF2 SHC4 SHISA2 SHISA5 SHISAL2A SIAH3 SIDT1 SIM1 SIMC1 SIRAL1 SIX3 SKAP1 SKOR1 SLC10A4 SLC10A7 SLC12A2 SLC16A3 SLC16A7 SLC18A2 SLC18A3 SLC24A2 SLC25A47 SLC25A6 SLC2A1 SLC30A2 SLC32A1 SLC35A1 SLC35B4 SLC35D3 SLC35F4 SLC35G2 SLC35H1 SLC37A4 SLC38A11 SLC38A3 SLC41A2 SLC4A3 SLC5A7 SLC66A3 SLC6A5 SLC6A7 SLC7A2 SLC8A1 SLCO4A1 SLCO5A1 SLIT1 SLIT3 SLITRK1 SLITRK2 SMCO4 SMPDL3B SMTNL2 SMYD2 SMYD5 SNAPC5 SNW1 SNX7 SOX12 SP6 SP8 SPATA16 SPATA6 SPCS3 SPINK2 SPOCK1 SPOCK3 SPON2 SPP1 SPP2 SPSB4 SPTBN5 SPTLC3 SRPX SRRM4 SSTR3 ST3GAL1 ST8SIA1 ST8SIA2 ST8SIA5 STAMBPL1 STARD13 STARD4 STAT3 STAU1 STC2 STEAP3 STK11IP STK32B STK32C STRA8 STRIP2 STUM STYK1 SULF1 SUPV3L1 SUSD1 SUSD4 SVIL SVOPL SYAP1 SYCN SYDE2 SYN2 SYNDIG1L SYNPO SYNPO2 SYT17 SYT6 TAC1 TACC1 TAFA3 TAFA4 TAFA5 TAGLN TBC1D1 TBC1D16 TBC1D19 TBC1D2 TBC1D30 TBPL1 TBR1 TBX2 TCAIM TCAP TCERG1L TCF7 TCF7L2 TCTN3 TEK TES TEX11 TEX14 TFAP2D TGFB2 THBS2 THOC7 TIE1 TIGAR TIMM21 TIPE3 TMC5 TMEFF2 TMEM100 TMEM106C TMEM164 TMEM196 TMEM200A TMEM200B TMEM200C TMEM215 TMEM233 TMEM238 TMEM240 TMEM25 TMEM269 TMEM272 TMEM38A TMEM45A TMEM47 TMEM53 TMEM61 TMEM74B TMEM8B TMEM94 TMEM9B TMIE TMIGD1 TMPPE TMSB15B TNFAIP6 TNFRSF11A TNFRSF25 TNFRSF4 TNNT3 TOMM34 TOP3A TOX2 TP53I11 TPBG TPCN2 TPD52L1 TPH2 TPM1 TPX2 TRABD2A TRAK1 TRIM67 TRMT9B TRMU TRPC7 TSEN2 TSGA10 TSHZ1 TSHZ3 TSLIG3A TSPAN10 TSPAN9 TTC39B TTI1 TXNDC16 TXNDC9 TXNRD2 TYMS TYW3 TYW5 UBE2J1 UBE2Q2 UBE2QL1 UBLCP1 UBXN4 UCHL1 UCK1 UCN3 UFSP2 UNC13C UNC93A UNCX UPP1 USH1C USP20 USP30 USP53 UTRN UTS2B VAMP1 VASH2 VAV2 VCAM1 VGLL3 VIP VIPR1 VIPR2 VPREB3 VPS26B VPS37A VRTN VSTM2B VSTM5 WASF1 WBP1L WDCP WDHD1 WDR53 WDR82 WFDC1 WFS1 WIF1 WNT1 WNT9A WRAP53 WSCD1 XK XPR1 XRCC2 YPEL5 YWHAB YWHAG YWHAH YWHAQ YWHAZ ZBTB16 ZBTB18 ZBTB47 ZBTB49 ZBTB5 ZC3H12C ZDHHC2 ZDHHC20 ZDHHC22 ZEB2 ZMAT4 ZMPSTE24 ZMYM3 ZNF185 ZNF385B ZNF385C ZNF385D ZNF521 ZNF648 ZNF750 ZNF804A ZNF827 ZUP1

Column: 12864_2024_10573_MOESM2_ESM.xlsx-b_Gene_IDs-PAL_Darkolivegreen
Genes (104): ACAD11 AGMO AGR2 AHR AK8 ASTE1 ATPSCKMT BFSP2 BLOC1S5 BLVRA BNIP3L BTD CASD1 CCDC126 CDCA7L CDCP1 CFAP410 CHCHD7 CLXN COBL CROT DEK DIPK1C DLX5 DNAH11 DPH3 DPT DPY19L1 DYNC2I1 ENKUR ENTPD3 EPDR1 ETS2 EXOC2 FAM180A FAM221A FASTKD3 FKBP5 FKBP9 FZD1 GATAD1 GMNN HACL1 HSBP1L1 HSPA4 IGFBP1 INVS ITGA9 JAK1 KIAA1143 KIAA1217 KIF15 LANCL2 LGALSL LRRC72 MACC1 MC4R MIOS MRPL3 MSRB2 MYLK4 NEK10 NEK11 NKIRAS1 NOD1 NPHP3 NPSR1 NRSN1 OLAH PCSK7 PFKP PITPNB PITRM1 PP2D1 PXDC1 RAB11FIP5 SCRN1 SKAP2 SLC22A23 SLC35F1 SLC39A12 SNX10 SPAG6 SRI ST8SIA6 STEAP1 STEAP2 STK17A TBP TFPI2 TGM4 TMC2 TMEM158 TMEM42 TOPAZ1 TRIP13 TUBB6 TXNL4A ULK4 UMAD1 VEGFC VPS50 VWC2 ZNF516

Column: 12864_2024_10573_MOESM2_ESM.xlsx-b_Gene_IDs-PAL_Darkturquoise
Genes (145): ADAMTS18 ADAMTS7 ADORA3 ADPRS AGPAT4 ALDH1A3 ANKFN1 ATG7 ATP2A1 ATP2A3 ATP6V1C2 AVPR1A BCAR3 BCL9 BCL9L BLM BLOC1S3 BUB1 CADPS2 CALCR CAV3 CCBE1 CDH8 CEP41 CHD5 CHL1 CHRM5 COPG2 CRHR2 CXCL14 CYCS DCAF6 DDX51 EDA2R ENKD1 FRAS1 FRMPD3 GAB2 GABRB3 GHR GREB1 GRIA1 GRM1 HEXD HK1 HMGCR HMGCS1 HS3ST6 HTR2B ID2 IDO2 IGF1R IKZF2 INSIG1 INTS10 IP6K2 IRAG1 KCNG3 KCNK10 KIF26B KLHL25 LCMT2 LCORL LHFPL2 LHX6 LRRC18 LRTM2 LRWD1 MDH1B MET MOB2 MOB3C MOSPD1 MRPS22 MTA3 MTMR4 NDUFAF2 NHLRC1 NKRF NMUR2 NOL4 NOS1 NRP1 NSMCE4A OCA2 PALM2AKAP2 PAPOLG PCDH17 PCNX4 PDE9A PGM5 PLXNA2 PLXNA4 PLXNC1 POLE PTGFRN PWWP2B RAB23 RCSD1 RET RFX2 RHBDL3 RPP14 RUFY3 RUNX2 SAP30 SEC31B SEMA6D SETD5 SGSM1 SHISA6 SIN3B SINHCAF SLC1A4 SMG6 SPRY2 SQLE SREBF2 SRGAP2 SSTR2 TENT5D TFCP2L1 TLL1 TMEM150C TMEM275 TMEM38B TMEM74 TOX TRIM36 TRMT1L TRMT44 TRPC5 TTC5 UBXN2A UMODL1 UNC5B UNC5D USP28 VAT1L VXN WDR1 WDR45B ZDHHC15 ZNF821 ZNF831

Column: 12864_2024_10573_MOESM2_ESM.xlsx-b_Gene_IDs-PAL_Darkgreen
Genes (125): AASS ABCD2 ADCK2 AKR1D1 ALDH1A1 ALDH1L2 AMN1 APAF1 ASCL4 BICD1 BID C1QTNF6 CABCOCO1 CAPS2 CCDC71L CCL28 CDK5RAP3 CENPM CEP83 CHPT1 CMAS COG5 CRYZ DBX2 DEPDC4 DMC1 DNAJB9 DUS4L EFHB ETFBKMT FAABTP FBLN1 FBXO7 FDXACB1 FGF4 FGF6 GBX2 GLIPR1 GSAP GTSE1 GXYLT1 HELB ICOSLG IFT27 IFT56 IRAK4 IRX1 JOSD1 KIN LMOD2 LSMEM1 MAPK12 MCAT MCM5 MED21 METTL24 MFNG MIEF1 MND1 MYO1D NAGA NCF4 NEK8 NHERF2 NRCAM NUP37 ORM2 OVCH2 PHTF2 PHYH PIK3CG PLA2G6 POGLUT2 POLR3H PPHLN1 PPP1R3A PTN PUS7 PVALB PYROXD1 RAD51AP1 RANGAP1 RASSF3 RECQL REP15 RIC8B RINT1 SAV1 SEC61A2 SEMA3E SGSM3 SH2D4B SIRAL2 SLC17A8 SLC25A3 SLC37A3 SMC1B SMIM30 SNIP1 SPAM1 ST13 STK38L SYCE3 SYCP3 TERB2 TMBIM4 TMED6 TOMM22 TPRKB TRIM24 TSPO TWF1 TXNRD1 UGDH VIT VWF WASHC4 WEE2 WNT16 XPNPEP3 YARS2 YEATS4 ZCRB1 ZNF277 ZNF341

Column: 12864_2024_10573_MOESM2_ESM.xlsx-b_Gene_IDs-PAL_Yellowgreen
Genes (76): ACOT13 ADHFE1 AKAIN1 ALKAL1 ANXA13 ATP2C1 CAP2 CCDC127 CDKN2AIP CHRAC1 CHST9 CLEC3B CTHRC1 DDC E2F5 E2F8 ESRP1 FADS6 FGD5 FRRS1L GADL1 GDAP1 GLB1 HEY1 IMPA1 MARCHF11 MCMDC2 MED10 MEP1B MRPL13 MYOM1 NDC80 NECAB1 NKX3-2 OPRK1 PIAS4 POLR1F PPDPFL PSMG2 PTK2 RAB42 RAD54B RBFA RBM24 RGS20 RIDA RRM2B RSAD1 RTTN SCGN SLA SLBP SLC16A5 SLC25A38 SMIM13 SNTB1 SPMIP7 STXBP4 SUGCT SYBU TBC1D7 TG TMEFF1 TMEM70 TNFRSF11B TRAPPC9 VAPA VDAC3 VPS13B VSTM2A WRNIP1 YAE1 ZBTB10 ZFAT ZFPM2 ZNF706

Column: 12864_2024_10573_MOESM2_ESM.xlsx-b_Gene_IDs-PAL_Lightpink4
Genes (30): ADAM28 ANKRD35 B3GNT5 DUSP6 EPB42 FARP1 FOXA1 GABPA GATA1 HBE1 HEMGN HPGD IGSF5 KCNA4 LMBR1L MISP MYLK2 OPN1SW PIM1 PTPRM RFESD RHAG RIPOR3 SESN2 SLC25A37 SLC27A3 SLC4A1 SPTB TFRC TRPT1

Column: 12864_2024_10573_MOESM2_ESM.xlsx-b_Gene_IDs-PAL_Midnightblue
Genes (194): ABAT ABCC3 ADAP1 ADCYAP1 AGBL2 AHNAK ALCAM ANKRD66 ANXA2 APCDD1 ARHGAP24 ARPC1B CAPSL CAV1 CAVIN2 CCDC146 CCDC148 CCDC166 CCDC17 CCDC170 CCDC187 CD24 CDCA8 CDHR3 CDHR4 CFAP161 CFAP20DC CFAP221 CFAP46 CFAP47 CFAP54 CFAP65 CFH CLEC19A CLIC3 CNTNAP4 COL4A3 COL4A4 COL4A6 COPB2 CPA6 CPAMD8 CPLX3 CPNE7 CRB2 CRYBB2 CRYBG1 CYP11A1 DAB2 DCST1 DMRTA2 DNAAF6 DNAH1 DNAH9 DNAI1 DNAI4 DRC11 DRC9 DUSP5 EEF1E1 EFCC1 EFHC1 EFHD1 ENC1 ENO4 ENPP1 ESR2 F2R FAF2 FAM3D FBXL7 FGL2 FHAD1 FHL1 FILIP1 FLNB FLT3 FNDC3B FOXJ1 FREM2 FRMPD2 FZD6 GAS2L2 GCK GCNT1 GDF6 GET4 GFRA3 GJB3 GMNC GNAT2 GPRC5B GUCY2F HHIP HSPA2 HSPB8 HTR1E HTR5A ICA1 IGSF6 IMPG1 ITGA4 JAG1 KCNG4 KCNJ16 KCNK5 KCNQ5 KCNS3 KIF24 KIF9 KLF3 KLF4 LRATD2 LRRC23 LRRC43 LTK LURAP1L MAP3K19 MLPH MRPL32 MRPL44 MYO3B MYO7A MYT1 N4BP2L1 NANOS3 NEK5 NPBWR2 NR1H3 NRP2 ODF2L P3H2 PAPPA2 PDE5A PDE6H PGF PHACTR4 PIDD1 PLAGL1 PLBD1 PLEK2 PLEKHM2 POPDC3 PRXL2C PTBP1 PTEN RFLNB RGS22 RIBC2 RPS6KA2 RSPH3 RSPH4A RXFP3 S100Z SFT2D2 SH3D19 SLC26A4 SLC35D2 SLC46A1 SLC46A2 SLIT2 SMIM35 SNCG SOCS7 SPAG17 SPEF1 SPEF2 ST14 STC1 STOX1 TENM2 TFAP2C TGFBI TLL2 TMEM114 TMEM255B TNFAIP3 TRIM37 TRPC4 TSKU TUBB1 UBXN11 UROS USP33 UVRAG VCL WDR93 WIPF3 WNT2 WNT7A WT1 YAP1 ZDHHC1 ZRANB1

Column: 12864_2024_10573_MOESM2_ESM.xlsx-b_Gene_IDs-PAL_Cyan
Genes (238): ABHD12 ABRACL ADCY1 ADGRL3 ADIPOQ ADNP ALDH3A2 ANKRD11 ANKRD12 ARID4A ARID4B ATP2A2 ATRX ATXN2 B3GNT7 BAZ2B BBX BCLAF1 BIRC2 BOD1L1 BPHL BRAF BRD3 BRSK2 CACNG2 CADM3 CCAR1 CCDC85A CELF1 CELF4 CHD1 CLNK CLOCK CMIP CMTM4 CNOT4 COL8A1 COMMD9 CPEB3 CREB3 CRTC1 CSE1L CSTB CTNND2 CTSB CWF19L2 DDX52 DHX40 DOCK1 DPYSL2 DYNLL2 EEA1 EIF5B ELOVL2 ELOVL5 EP300 ERLIN2 FADS1 FADS2 FAM20B FAM20C FBRSL1 FBXO11 FBXO33 FBXW11 FLOT2 FOXG1 FOXO1 GAN GAS7 GEMIN2 GINS4 GNAO1 GNPAT GOLGA4 GPX1 GSK3B GUCY1A2 HDAC4 HDHD2 HNRNPA2B1 HNRNPD HNRNPK HNRNPU HSPA8 HYCC2 IGF2BP3 IL31RA INSIG2 INTS4 JPH3 KANK3 KAT6B KCNC2 KCNMA1 KDELR3 KDM7A KMT2E LAMP2 LMNB1 LRRC4 LSM14B M6PR MAGI2 MAP1A MAP1B MAP2K3 MAP2K6 MARCKS MATR3 MBNL2 MED13 MED26 MEIS2 MERTK MIDEAS MPHOSPH8 MTCL2 MYO1C NACC2 NDP NECTIN1 NLGN4X NOVA1 NPEPPS NPPA NR2F2 NRG1 NRXN1 NUCKS1 NUCLEOLIN NUFIP2 PACSIN1 PCDH7 PDHA1 PFKFB3 PHF20 PLCL1 PNPLA2 POLQ POU2F1 PPARGC1B PPFIA1 PPIG PPP3CA PPP3CB PPP3CC PRPF40A PSAP PUM1 PUM2 PURA PURB RABGAP1 RABL6 RBBP4 RBBP5 RBM39 RERE RFNG RIMS3 RNPEPL1 ROBO2 RTN4 RXRA SCCPDH SCD SEMA6A SEPTIN7 SERINC3 SETBP1 SF3A1 SGMS2 SH3PXD2A SKI SKOR2 SLC44A3 SLC44A5 SLC6A11 SLC71A1 SLTM SMC3 SMIM5 SMNDC1 SNN SRFBP1 ST6GAL1 STK11 STK25 SUPT5H SURF4 SYNCRIP SYT1 TAF3 TAOK3 TBL1XR1 TCP11L1 TET3 THRAP3 TMEM26 TMEM87A TNPO1 TNRC6B TNRC6C TOP1 TRIM71 TSHZ2 TSPAN14 TSPAN3 TSPAN5 TUBB TULP4 UBAC2 UBAP1 UBAP2L UBE2K UGCG UPF1 UPF2 UPF3A UPF3B USP42 VCP XKR4 XKR6 YY1 ZBTB39 ZBTB7A ZC3H13 ZC3H6 ZDHHC6 ZHX2 ZNF281 ZNF326 ZNF362 ZNF410 ZNF512 ZNF703

Column: 12864_2024_10573_MOESM2_ESM.xlsx-b_Gene_IDs-PAL_Darkgrey
Genes (102): ABCC8 AMPD3 ANO3 ASCL1 ASCL3 BBOX1 CARS2 CBX1 CCDC122 CCDC34 CCND1 CD44 CD81 CDKN1C CEP68 COPB1 CRYBB3 CTSD DEAF1 DENND5A DNAJC24 DUSP8 EHF ERI2 FBXO40 FGF19 FGF3 FSHB GAL GALNT18 GATD1 GPX2 HIPK3 HPS5 INCENP KIF18A KMT5B LGR4 LMO2 LRIT2 LRRC55 LRRC56 LSP1 LTO1 LUZP2 M1AP MDM4 MSL2 MUC2 NAT10 NLRP3 NOC2L NRIP3 NUCB2 NUP160 PEX26 PHLDA2 PIK3R5 PKP3 PLEKHG3 POLD4 POLR2L PRG2 PRMT3 PTH PTX4 RAD51 RAD9A RAG1 RHCG RHOD RIC8A RMDN3 RNH1 SAAL1 SCT SDHAF2 SERGEF SLC25A22 SLC51B SLC5A12 SLC67A1 SLCO2A1 SLN SMAGP SMIM38 SOX6 SPON1 SSH3 SVIP SWAP70 SYT12 TH TK2 TOLLIP TRIM66 TRPM6 TSPAN32 TUBA8 TXNDC11 ZDHHC13 ZP1

Column: 12864_2024_10573_MOESM2_ESM.xlsx-b_Gene_IDs-PAL_Boneydew1
Genes (26): ACADS ANHX CCDC42 CDC45 COQ5 DDT DERL3 FBXW8 GATC GNAZ HNF1A IL17REL NARS1 PRKAB1 PXN RAB36 RASD2 RITA1 RNFT2 SLC5A1 SNRNP25 SUMF1 TMEM204 TRMT2A UPB1 VANGL2

Column: 12864_2024_10573_MOESM2_ESM.xlsx-b_Gene_IDs-PAL_Grey60
Genes (348): ABCD3 ACP2 ACSL3 ADAM10 AGPAT3 AGPAT5 AGPS AGT AHCYL2 ALG12 ALKBH2 AMD1 AMER1 AMOTL2 ANKH ANKIB1 ANKS1B ANKZF1 ANO10 ANP32E AP1M1 AQP4 AQP9 ARF1 ARHGAP17 ARID3C ARMC1 ARV1 ATG13 ATG5 ATN1 ATXN10 AURKA B3GALT1 BATF BEND3 BEND4 BEST3 BET1 BLZF1 BRD9 CA5A CALM1 CAPN8 CAPZA2 CCDC117 CCDC28A CCNB2 CCZ1 CD82 CDC123 CDC42EP1 CDC5L CDK7 CERT1 CIMAP3 CLASP2 CLPTM1L CNOT12 CNTN1 COL18A1 COL4A5 COL9A2 CPE CPLANE2 CROCC CTXND1 CUL2 CUX2 DCPH1 DDX27 DEGS1 DGAT2 DLX1 DNAJB14 DNAJB6 DNAJC3 DNM1L DOK1 DUSP22 DYNLT5 EAF2 ECSCR EEIG1 EIF4E EIF4EBP3 ELAC1 ELOVL4 ENG ENPP4 ERN2 EWSR1 EXOC5 FAM169A FAM199X FAM222B FANCM FBF1 FBXO3 FBXO5 FBXO9 FGFR3 FGFRL1 FNBP4 FSCN2 GDPD1 GGNBP2 GJA10 GLIS2 GLRB GMFB GOLT1B GOPC GPAM GPM6A GPM6B GPR155 GRAMD4 GULP1 HABP2 HACE1 HDAC11 HDGFL3 HERPUD2 HIBCH HIC1 HIF1AN HIP1R HP1BP3 HSBP1 HSPA9 IDH3A IGHMBP2 INPP5A IPO11 IRX2 ITM2C ITPRID2 KBTBD8 KIF7 KLHL40 KLHL5 KLHL7 LEO1 LETM1 LHX3 LIF LIN52 LIN7C LMBRD1 LMBRD2 LMNA LMOD1 LNPK LPAR3 LRRC8A LRRTM3 LTV1 MAD2L1BP MAFB MANBAL MARCHF5 MARVELD1 MAVS MBD4 MCF2L MCTS1 MESD MFSD11 MICU3 MIGA1 MINDY3 MIS18BP1 MKNK2 MOSMO MTDH N4BP1 NATD1 NCAPH2 NEK6 NETO2 NFIC NFYA NIPA1 NKAIN2 NOMO3 NT5E NT5M NUP107 OBI1 P2RX4 P4HA3 PABPC1 PAICS PAK1IP1 PDK1 PELO PEX13 PGGHG PHF2 PHYHD1 PIEZO1 PIGG PLA2G15 PLPP4 PMS2 PNPLA8 POLR2B PPP1CB PPP1R2 PREX1 PRKAR2B PRKCI PRKCZ PRPF39 PSEN1 PTPN5 PYGO1 RAB21 RAB2A RAB33B RAB35 RAB4A RAB5A RAB5B RAB8B RAB9A RAD23B RADIL RALA RANBP1 RARG RBM6 RCBTB2 RCN2 REEP5 RGMB RHBDF2 RNF138 RNF141 RNF7 RNGTT RP2 RPGRIP1L RRAS2 RRN3 SAP130 SAR1B SASH1 SCAMP1 SDC4 SDF4 SEC31A SEC61A1 SEC63 SECISBP2 SEL1L3 SENP5 SF3A3 SHC1 SHROOM3 SHROOM4 SLC12A8 SLC1A2 SLC1A3 SLC23A2 SLC2A4RG SLC2A6 SLC30A4 SLC30A5 SLC31A1 SLC38A10 SLC39A6 SLC9A6 SMARCE1 SNX14 SNX6 SOX1 SOX8 SPAG9 SPOPL SPTLC1 SQSTM1 SSR1 STRADA STRADB STX12 STX7 SUB1 SUGP1 SYNGR2 TAMALIN TAPT1 TBC1D12 TENT4A THBS3 TLCD4 TLN1 TM9SF3 TMED7 TMEM163 TMEM175 TMEM242 TMEM255A TMEM33 TMEM41B TMTC2 TMX3 TNKS2 TNNT2 TOMM20 TOR1AIP2 TPM2 TRAPPC11 TRAPPC2 TRIM29 TRNT1 TSPAN13 TTLL6 UBAP2 UBE2A UBE2H UBE2V1 UBXN2B UBXN6 UCHL3 UCKL1 UCP3 UNC45A URB2 USH1G VAC14 VHL VPS26C WASHC3 WDR4 XPOT YIPF4 ZBED4 ZBTB33 ZFAND3 ZFAND4 ZFP36L2 ZNF384 ZNF622 ZNF830 ZRANB2 ZW10

Column: 12864_2024_10573_MOESM2_ESM.xlsx-b_Gene_IDs-PAL_Navajowhite2
Genes (36): ABHD14B ACTR8 ARHGEF3 ATRIP CENPS CFAP100 CISH COPG1 DNASE1L3 DNMT3B EEFSEC FANCD2 G6PC1 GNL3 HYAL3 IL17RC IL17RD MCM2 MST1R MUSTN1 NAA80 NEK4 NFYC NPRL2 NT5DC2 P2RX5 PPM1M RSPH1 SPCS1 TKT TMEM40 TRAIP UBA7 UBC UQCC5 ZMYND10

Column: 12864_2024_10573_MOESM2_ESM.xlsx-b_Gene_IDs-PAL_Darkseagreen4
Genes (33): ACYP1 AKIP1 APIP BMF BMP15 BUB1B CCDC32 CCDC86 CPSF2 DENND2B DHRS11 EHD4 GALNT16 GNAT1 GPR176 GSKIP HARBI1 IVD JDP2 LPAR2 LRRC57 MBIP MED6 NXNL1 PACSIN3 RAD9B RIC3 TADA2A TRMT61A TRPM5 TSSC4 YPEL4 ZFYVE19

Column: 12864_2024_10573_MOESM2_ESM.xlsx-b_Gene_IDs-PAL_Darkred
Genes (163): ABCG8 ACP6 ANGPTL5 ANKRD54 ARL14EP ARSJ ATP5F1E C2CD2 CABIN1 CCDC80 CCK CHMP2A CNTLN CSTF1 DDOST DDRGK1 DENND1A DENND3 DOK6 EEF1B2 EEF1D EIF4A2 ERP29 ETV4 EXOSC10 FABP7 FAU FBXL18 FGGY FOXD3 GALR2 GLI2 GLO1 GMEB1 HSPE1 IFT52 IFT54 ISCU KDELR2 KDM6A KYAT1 LAPTM4A LINS1 LRCH2 MAFA MAIP1 MED11 MITF MORF4L1 MRPL17 MRPL40 MTA1 NACA NCOA2 NDUFAF4 NDUFB7 NR2C2AP NUBP1 OTC PAGR1 PDE4B PDPK1 PEPD PEX12 PLPPR1 PPAT PPP1R12A PPP1R3B PPTC7 PRDX4 PREP PSMG4 PTS RP1L1 RPF2 RPL10A RPL11 RPL13 RPL13A RPL14 RPL15 RPL18A RPL21 RPL22 RPL23 RPL23A RPL24 RPL26L1 RPL27 RPL27A RPL3 RPL30 RPL31 RPL32 RPL34 RPL35 RPL35A RPL36 RPL36A RPL37 RPL4 RPL5 RPL7 RPL7A RPL7L1 RPL9 RPLP0 RPLP1 RPLP2 RPS11 RPS12 RPS13 RPS14 RPS15 RPS15A RPS16 RPS17 RPS20 RPS21 RPS23 RPS24 RPS25 RPS26 RPS27 RPS27A RPS29 RPS3 RPS3A RPS4X RPS6 RPS7 RPS8 RPSA SCAF8 SDAD1 SEC61G SIKE1 SMPD4 SNRPF SNRPG SS18L1 SS18L2 SUDS3 TEKT4 THADA TIAM2 TMED10 TMEM167A TMEM50A TOB2 TPRG1L TPT1 TSPAN4 TTC39C TUBGCP3 TXNRD3 UBA52 UBE2F UBE4B UBTD2 UNC45B UROC1 VSIG10

Column: 12864_2024_10573_MOESM2_ESM.xlsx-b_Gene_IDs-PAL_Skyblue
Genes (142): AAK1 ABCA2 ADGRD2 AGAP2 AHDC1 AP1B1 AP1S2 APC2 ARHGAP23 BAG1 BAHCC1 BAZ2A BRPF1 BUD13 CAD CAP1 CC2D1A CCNH CCT7 CDC42 CEP85 CHD3 CIC CINP CNTN2 CPSF7 CXXC1 DAXX DCAF8 DDB1 DDX20 DHX37 DLGAP3 DMWD DNM2 DPP9 DSCAML1 EAF1 EFNA2 EGR2 EGR3 EIF2S3 ELOA ENTREP3 ETAA1 FAM110D FAM222A FCSK FOSB FSCN1 FSTL5 GATAD2A GPR17 GRTP1 GSE1 GTPBP6 HNRNPL HNRNPM ILF3 INO80B INSL5 KANSL1 KCNH2 LAMP1 LDB1 LEMD2 LGI1 LRFN1 LSM8 MAF MAPT MAST3 MAT2A METTL6 MIDN MTFMT MYO18A NACAD NEUROD2 NFASC NFE2L1 NHLH1 NIBAN2 NPLOC4 NR4A1 NUMA1 NUMB NUP98 NXT2 OCRL PALM PARP11 PATL1 PDE4A PDLIM3 PDZD7 PHF12 PHF8 PLEKHM1 POLRMT PPP1R15B PPRC1 PRELID3A PTPN23 RAB12 RAI2 RBMS2 RIMBP2 RNF44 RPRD2 RWDD4 S1PR1 SBF1 SBK1 SCAF4 SEZ6 SIK3 SLC9A1 SMARCC1 SMARCC2 SMG7 SMIM14 SNCAIP SNPH SNX33 SP1 SP2 SRP14 SUOX SUPT6H TFIP11 TP53INP2 TRAM1 TRAPPC14 UBTF USP19 USP36 VTA1 VWA5B2 WDR33 WIPF2 ZC3H18

Column: 12864_2024_10573_MOESM2_ESM.xlsx-b_Gene_IDs-PAL_Darkorange
Genes (147): ACACA AIMP1 AKTIP ARF4 ARID1A ASB5 ASF1A ATP1B3 ATP6AP2 ATP6V1C1 BRD7 BTF3L4 CAMK2N1 CAPZA1 CCDC47 CDH23 CENPK CHMP4B CHMP5 CHN1 CISD1 CNEP1R1 CNIH1 COMMD3 COPS2 CSPG4 CTNND1 CUL3 DCHS1 DCUN1D5 DNAJC1 DNAJC21 DSTN DTNBP1 DYNC1LI1 EDF1 EIF1AX ENY2 FAM3C FAM8A1 FARS2 FHIT FKBP15 FUNDC1 GABARAPL2 GCSH GJA9 GNPTG GTF2A2 GTF2B HIBADH HMGN5 IFT80 ING2 ING3 ITFG1 KGD4 KRAS KRR1 LDAF1 LEPROTL1 LYSMD2 MAT2B MLH1 MPC1 MRPL20 MTAP MTMR8 MTRES1 MYCBP MZT1 NAE1 NAP1L4 NDUFAF7 NDUFB1 NINJ1 NPM1 NUTF2 OCIAD1 OLA1 P2RY14 PA2G4 PCNP PDAP1 PDCD10 PDGFRB PDPR PKD1 PLCXD1 PPP2CA PPP2R5D PSIP1 PSMA2 PSMA6 PSME3IP1 PTCD2 PTMA RAB18 RAB1A RAB7A RAD1 RAE1 RAF1 RAP2C RECQL5 RER1 RGS7BP RHEB RIOK1 RP9 RPAP3 RTF1 SAR1A SH3GL3 SKP1 SMIM15 SNRNP200 SNX24 SSB STARD3NL SUGT1 SULT4A1 SUMO2 SYNPR TBCA TEX261 TFB2M TJAP1 TM2D3 TMED2 TMEM127 TMEM165 TMX1 TPM3 TRMT6 TXNDC12 UBA3 UBB UBE2D2 UBE2I UBE2N UBE2V2 VDAC1 VPS33A VSNL1 WDR5 ZBTB8A

Column: 12864_2024_10573_MOESM2_ESM.xlsx-b_Gene_IDs-PAL_Orangered4
Genes (71): ANKRD29 ANKRD46 ARHGEF33 ATP6V1H BAALC CBLN2 CDKAL1 CHMP4C CIDEA CNDP2 CNRIP1 CSPP1 DBF4 DCAF13 DECR1 DNAAF11 DRC4 DSCC1 ERP44 ETFDH FABP1 FAM110B FIGNL1 GGH GRHL2 GRID2IP HEYL IMPACT MCM4 MDGA1 MRS2 MTBP MTCL1 MTRR NDUFV2 NELL1 NSG1 NSMCE2 NTAQ1 OTUD6B PAG1 PKIA PPP3R1 PPWD1 PROM1 PTDSS1 RAD21 RALBP1 RHBG RIPK2 SDR16C5 SEH1L SPAG1 SPG7 SPIDR STKLD1 TAF2 TAFA1 TDP2 TERF1 TM4SF1 TMEM186 TMEM65 TMEM67 TMEM71 TPD52 TRIQK TTPA YES1 ZBBX ZBTB14

Column: 12864_2024_10573_MOESM2_ESM.xlsx-b_Gene_IDs-PAL_Royalblue
Genes (138): ABCD4 ACTN1 AK7 ALKBH1 AMN ANGEL1 ANO9 AP4S1 AQP8 ASPG ATXN3 AVEN BTG1 CA12 CABP2 CALCB CAPN7 CCDC177 CEP128 CHGA CHID1 CHP1 CIPC CLEC14A COQ6 CPSF1 CPT1A CREB3L1 DAGLA DCAF4 DDB2 DDX24 DEGS2 DGLUCY DNAL1 EAPP EIF2AK4 EIF2B2 ENTPD5 ERICH5 EVL EXT2 F2 FCF1 FSIP1 GLRX5 GPR68 GSG1L GSTZ1 IFT43 IFTAP INSC INSM2 ISOC1 JMJD7 KCNJ11 KCNK13 KNL1 LGMN LYSET MAP2K4 MAPKAPK3 MC3R MIA2 MIPOL1 MOK MYBPC3 NFKBIA NRDE2 NUBPL NUDT14 NUSAP1 PAMR1 PDHX PHRF1 PIGH PINX1 PLA2G4F PLEKHA7 PPP1R14D PRKCH PRORP PRR5L PSMC1 PTDSS2 PTGR2 PTPMT1 PTPRJ RAD51B RAPSN RPS6KL1 RWDD2B SLC25A21 SLC38A6 SLC39A13 SLC39A9 SOCS4 SPATA1 SPINT1 SPTLC2 SPTSSA SSTR1 ST3GAL4 STX3 STYXL1 SYNE3 TAF5 TDP1 TDRD9 TGFB3 TIMM10 TIPIN TMED8 TMEM229B TMEM258 TMEM62 TNFAIP2 TRAPPC6B TSHR TSLIG3B TTC8 TTLL5 UBR1 UBR7 VASH1 VIPAS39 VPS18 VPS39 VRK1 WARS1 WDR25 WEE1 XRCC3 ZAR1L ZBTB42 ZFP91 ZFYVE26 ZNF770
